Paper: PMC10859387
Gene lists read by software from the paper's tables and supplementary files (Rummagene). Names were converted to human gene symbols, whatever the organism studied; row order is not kept.

Column: 41467_2024_45520_MOESM1_ESM.pdf-4-RAP1B
Genes (5): SHH SSRP1 SUFU TNS3 TSG101
